Paper: PMC7759381
Source: Rummagene, which extracts columns of genes from supplementary tables. Genes are given as human symbols even where the study used another organism, and not in the table's order.

Column: elife-60047-fig4-figsupp1-data1.xlsx-Sheet1-Step_1_Normalized_rows_to_1
Caption: Immunoprecipitation-mass spectrometry (IP-MS) counts for Figure 4—figure supplement 1
Genes (16): ACTR1A CLIP1 DCTN1 DCTN2 DCTN3 DCTN5 DCTN6 DYNC1H1 DYNC1I2 DYNC1LI1 DYNC1LI2 DYNLRB1 DYNLT1 HOOK2 HOOK3 PAFAH1B1
